Source: Rummagene, which extracts columns of genes from supplementary tables. Genes are given as human symbols even where the study used another organism, and not in the table's order.

Genes (7): EEF2, NONO, PPIA, RPLP0, TBP, TNFRSF1A, TNFRSF1B
Column: biology-12-00190.nxml--Unnamed_0
Caption: (TaqMan® Gene Expression Assay, Applied Biosystems, Foster City, CA, USA) used are listed in **Table 1**  Information on mRNA candidate reference genes and target genes and their qPCR amplification characteristics in archived FFPE colon samples of control and DSS-treated C57BL6/JOlaHsd mice. Legend: Eff., amplification efficiency; R2, correlation coefficientGene SymbolEEF2TBPNONOPPIARPLP0TNFR1TNFR2

Paper: PMC9952917
